Paper: PMC11763641
Source: Rummagene, which extracts columns of genes from supplementary tables. Genes are given as human symbols even where the study used another organism, and not in the table's order.

Column: cancers-17-00262.nxml-Table_1-Gene_Name
Genes (20): HOXB13, HOXC9, HOXA9, HOXC6, HOXA13, HOXA1, HOXD1, HOXD4, HOXA5, HOXB9, HOXD10, HOXB3, HOXB7, HOXC8, HOXD9, HOXB5, HOXC10, HOXC11, HOXA10, HOXC13
